Paper: PMC9060365
Gene lists read by software from the paper's tables and supplementary files (Rummagene). Names were converted to human gene symbols, whatever the organism studied; row order is not kept.

Column: pone.0267946.s003.xlsx-Sheet1-Unnamed_2
Caption: list of gene-annotated DMRs, sorted by absolute methylation difference in percentage, is shown in **S2 Table**  Full list of DMRs, ranked by absolute methylation difference percentage for male (A) and female (B) neonates in the OBS discovery cohort.(XLSX)  Click here for additional data file
Genes (1224): ABAT, ABCA8, ABCB8, ABCC2, ABCG1, ABHD16B, ABHD2, ABL1, ABLIM1, ABLIM2, ABO, ABTB2, ABTB3, ACACA, ACAP3, ACBD3, ACLY, ACOT11, ACP5, ACTG2, ACTN1, ACY3, ADAM12, ADAM32, ADAMTS13, ADAMTS17, ADAMTS2, ADAMTS3, ADAMTS4, ADAMTS6, ADAMTSL2, ADAMTSL5, ADAP1, ADARB2, ADCY3, ADD2, ADGRD1, ADGRF3, ADGRG3, ADISSP, ADRA1A, ADSS1, AFF1, AFF4, AGAP1, AGBL5, AGO2, AGPAT3, AGRN, AHCY, AHRR, AIF1L, AIFM2, AK9, AKT2, ALDH18A1, ALOXE3, ALPL, ANK1, ANKRD11, ANKRD27, ANKS1B, ANO2, ANXA8, AOPEP, AP5B1, APOH, APOL3, ARFGAP3, ARHGAP1, ARHGAP32, ARHGAP33, ARHGAP35, ARHGAP45, ARHGEF7, ARID1B, ARID3A, ARIH2, ARMH3, ARRDC2, ARVCF, ASAP2, ASB18, ASB7, ASCC2, ASIC2, ASTL, ATCAY, ATE1, ATP10B, ATP11A, ATP1B3, ATP2B4, ATP2C2, ATP5MJ, ATP6V1C2, ATP6V1G1, ATP8A2, ATP8B4, ATP9A, ATRNL1, ATXN10, AXIN2, B3GNT8, BABAM2, BACE2, BACH2, BAD, BANP, BAZ1A, BCL2L1, BCL3, BCL7A, BCL9, BCR, BICD2, BICRA, BLNK, BMP1, BMP7, BOLA2, BORCS8-MEF2B, BRAF, BRCC3, BRSK2, BRWD3, BSN, BTNL8, BTRC, C10orf120, C10orf88, C10orf90, C16orf95, C17orf75, C1R, C2CD2, C3, C7orf57, C8orf34, CA10, CAD, CADM3, CALU, CAMK2B, CAMTA1, CAPN10, CAPN15, CARD14, CARD8, CBFA2T2, CBFA2T3, CBL, CBR4, CBX7, CCDC138, CCDC15, CCDC150, CCDC154, CCDC178, CCDC27, CCDC30, CCDC57, CCNY, CD151, CD163, CD1D, CD247, CD40, CD81, CDC123, CDC42BPB, CDCA7L, CDH1, CDH15, CDH23, CDH4, CDK11B, CDKL3, CEMIP, CEP164, CEP70, CEP89, CERK, CFAP100, CFAP161, CFAP74, CFAP77, CFLAR, CGB3, CHCHD6, CHD9, CHIT1, CHN2, CHRNB1, CHST14, CIAO3, CIB2, CIDEA, CIMAP1D, CIMIP4, CITED2, CLCN7, CLEC16A, CLEC9A, CLIP2, CLMN, CLMP, CLTC, CLYBL, CMIP, CMTM8, CNOT6L, CNPY3, COG2, COL13A1, COL15A1, COL22A1, COL26A1, COL27A1, COL4A1, COLEC11, COMMD1, CORO2B, COXFA4, CPA2, CPAMD8, CPLX1, CPTP, CRACR2B, CREB5, CREBRF, CRISPLD2, CRYBG2, CRYL1, CSMD1, CSMD2, CSNK1G2, CSRNP3, CSRP1, CTNNBL1, CTSF, CUX1, CYP11B1, CYP2A7, CYP46A1, CYTH1, DAB1, DAB2IP, DACH2, DAG1, DAZAP1, DCAF5, DCC, DCUN1D2, DDC, DDX1, DDX46, DDX6, DDX60L, DEAF1, DENND1A, DENND2B, DENND4B, DEPDC5, DESI1, DGCR2, DGKG, DGKQ, DGUOK, DHTKD1, DIAPH2, DIP2B, DIP2C, DIS3L2, DLG1, DLGAP4, DMBT1, DMRTC1, DMTN, DNMT1, DOCK1, DOCK3, DOCK8, DOCK9, DOK7, DOP1B, DPCD, DPH1, DPM1, DPP6, DRD5, DSCAM, DSCAML1, DST, DUOXA1, DVL2, DVL3, DYM, DYNC2I1, DYSF, EBF3, EBF4, ECE1, ECI1, EDA, EEF1AKMT1, EEFSEC, EFCAB6, EFNB3, EGFLAM, EGFR, EIF2AK4, EIF3G, EIF4A3, EIF4E1B, EIF4G3, EIF5A, ELFN2, ELP1, EMILIN2, ENPP6, ENTHD1, EP400, EPB41, EPHB3, EPS8L2, ERBB4, ERC1, ERCC1, ERCC8, ERH, ERI3, ERICH1, ERV3-1, ESRRG, ETV6, EVL, EYS, F10, FA2H, FAAP100, FAF1, FAM107B, FAM117A, FAM135B, FAM168B, FAM20C, FAM228A, FAM25C, FAM3B, FANK1, FBLN1, FBLN2, FBLN5, FBXO15, FBXO25, FBXO36, FBXO39, FBXO42, FCHSD2, FER1L6, FGD3, FGF12, FGF17, FGFR2, FGFRL1, FHIP2A, FIZ1, FLACC1, FLYWCH2, FMN2, FN3K, FNDC7, FOLH1, FOXP1, FOXP4, FRMD4A, FRMD5, FRMPD2, FSIP1, FSTL4, FUBP3, GAB3, GABRB2, GABRB3, GALNT17, GALNT9, GAMT, GANC, GAPVD1, GARNL3, GARRE1, GATAD2A, GATD3, GCDH, GCNT2, GET4, GGA2, GGACT, GGCX, GIMAP1-GIMAP5, GJA3, GLE1, GLIS1, GLRX3, GMEB2, GMPR, GNG7, GNPDA1, GOT1, GPATCH8, GPBP1, GPHN, GPM6B, GPR107, GPR108, GPR143, GRAMD2A, GRB2, GRIA2, GRIK4, GRIN2A, GRIP1, GRIP2, GRM4, GTF2F2, GTF3C5, GULP1, GZMM, H6PD, HCN2, HDAC4, HDAC8, HECW2, HEPH, HERC4, HIPK2, HMOX2, HNRNPF, HNRNPU, HORMAD2, HPCAL1, HPN, HPS6, HPSE2, HRH1, HS3ST3B1, HS3ST4, HS6ST3, HSF2BP, HTN3, HTRA3, HYAL1, HYCC2, IFFO2, IFT140, IFT25, IFT43, IFT54, IGF1R, IGF2BP3, IGSF21, IGSF9B, IKBKG, IKZF1, IL17REL, IL1RAPL2, IL34, INF2, INO80, INTS1, INTS10, INTS11, INTS4, IP6K1, IQCE, IQGAP1, IQSEC1, IQSEC3, IREB2, IRS2, ITCH, ITGA2B, ITGAE, ITGAL, ITGAM, ITGB4, ITPR1, IWS1, JAKMIP1, JPH3, JUP, KANK2, KAT8, KAZN, KCMF1, KCNB2, KCNC1, KCNJ3, KCNJ6, KCNMA1, KCNN1, KCNN3, KCNQ2, KCNQ3, KCNQ5, KCTD17, KCTD5, KDM2B, KDM4B, KDM5A, KHSRP, KIAA1217, KIAA1671, KIF18B, KIF1A, KIF21A, KIF26A, KIF3B, KIF4A, KIRREL3, KLC1, KLF16, KLF17, KLHL29, KREMEN2, KRT79, KRTAP24-1, KRTAP3-1, KRTAP4-7, KY, LAMA1, LAMC3, LANCL2, LAPTM5, LDAF1, LDHC, LDLRAD1, LDLRAD4, LGR6, LHFPL2, LHFPL5, LHFPL6, LIG1, LIMCH1, LIMD1, LIMS1, LINGO1, LINS1, LITAF, LLGL2, LMF1, LMX1B, LPIN1, LRCH3, LRFN5, LRIG3, LRP5, LRRC47, LRRC7, LRRFIP1, LRRK1, LRSAM1, LSAMP, LSM14A, LSP1, LYST, MACF1, MACROD1, MACROD2, MAD1L1, MAEA, MAGI1, MALL, MAN1A2, MAN2B1, MAOB, MAP3K2, MAP3K5, MAP4K1, MAP4K3, MAPK1, MAPK8IP3, MAPKBP1, MAPRE3, MARK1, MARK4, MATN3, MB21D2, MBD5, MBOAT2, MED13, MED13L, MED9, MEF2A, MEF2C, MEGF6, MFGE8, MFSD11, MGA, MGAT1, MGAT5B, MGLL, MGME1, MGRN1, MINK1, MIPEP, MISP, MKNK2, MLKL, MLLT1, MMD2, MMP17, MMP25, MNMIP1, MNT, MOB2, MORN1, MOV10L1, MPC1, MPPED1, MROH5, MRPL55, MS4A4A, MSH3, MTA3, MTCL1, MTERF3, MTSS2, MTUS2, MUC5B, MX2, MXRA8, MYEOV, MYH14, MYL5, MYLK, MYO10, MYO15B, MYO16, MYO1D, MYO7B, MYO9B, MYOF, MYORG, MYPN, MYT1L, NCAPD3, NCAPG2, NCBP3, NCK1, NCMAP, NCOA3, NDFIP1, NDRG3, NDUFV3, NECTIN1, NEIL1, NELFA, NEURL1B, NF1, NFATC3, NFIC, NFIX, NGEF, NHSL2, NID1, NINJ2, NKD1, NKX2-3, NLGN1, NLRC3, NLRC5, NLRP2, NLRP9, NNMT, NOL10, NPAS2, NPAS3, NPBWR2, NPC1L1, NPR2, NPTN, NRG2, NRN1, NRP1, NSD1, NT5C1A, NT5DC1, NTM, NTN1, NTNG1, NTNG2, NUCKS1, NUMBL, NUP133, NUP160, NUP188, NUP210, NUP210L, NUP98, NXN, NXNL2, NXPE3, OBSCN, ODF2, OLFM1, OLFM2, OPCML, OPN1MW, OPRL1, OR2T35, OR7E24, OSBPL5, OSBPL9, OSTN, OTUD5, P2RX4, PACRG, PADI2, PADI3, PADI4, PAFAH2, PAK2, PAK6, PANK4, PARD3, PARD3B, PARVB, PAX7, PBX3, PCDH1, PCDH12, PCGF3, PCLO, PDE10A, PDE6B, PDK1, PDZD2, PDZD8, PEBP4, PELP1, PEX14, PFKFB3, PFKM, PGM2, PGS1, PHACTR3, PHC1, PHF11, PIBF1, PIDD1, PIGK, PIKFYVE, PIPOX, PISD, PITPNM2, PIWIL1, PKN1, PKP3, PLAAT4, PLCB2, PLCB3, PLCG2, PLCH2, PLEKHA6, PLEKHM2, PLEKHN1, PLIN3, PLIN5, PLK1, PLK5, PLLP, PNPLA6, PODXL, POFUT1, POLB, POLR1A, POLR2A, POLR2E, POLR3H, POMT1, POP5, POU2F3, PPARA, PPARG, PPEF2, PPFIA1, PPFIA2, PPIP5K1, PPL, PPP1R13B, PPP2R2A, PPP2R2C, PPP2R5C, PPP3CA, PPP6R3, PRB2, PRCC, PRDM15, PRDM16, PRDX2, PREX1, PRKACB, PRKAG2, PRKAR1B, PRKCI, PRKDC, PRKN, PRPSAP1, PRR11, PRR5, PRRC1, PRRC2B, PRRX2, PRSS16, PRSS3, PRSS41, PSG6, PSG9, PSMD9, PTH2R, PTK2, PTK7, PTPN14, PTPN4, PTPRN2, PTPRS, PTPRT, PUS1, PVALEF, PWP2, PXDN, QKI, R3HDM4, RALGDS, RALGPS1, RALY, RANBP17, RAP1GAP2, RASGEF1A, RASGEF1C, RASGRP4, RBFOX1, RBFOX2, RBFOX3, RBL1, RBM17, RBM25, RBM47, RBSN, RCOR1, RCOR3, RELCH, RELN, RER1, RFX2, RGL1, RGS12, RGS19, RGS6, RHBDD1, RILPL1, RIMBP2, RIMKLA, RIPOR2, RMI2, RNF10, RNF126, RNF13, RNF130, RNF157, RNF168, RNF214, RNGTT, ROR2, RPH3A, RPS27, RPS4X, RPS6KA2, RPTOR, RRBP1, RRM1, RSPO3, RTN3, RUFY1, RUNX1, RUNX3, RUSC2, RXRA, RYR1, RYR3, S100A5, SAAL1, SACK1E, SACK1F, SACS, SAMD10, SAMHD1, SARDH, SARS2, SATL1, SBNO2, SCAI, SCAMP4, SCAPER, SCARB1, SCG3, SCNN1A, SCRN1, SCTR, SCUBE3, SDK1, SEC14L1, SEMA4A, SERPINC1, SERPING1, SESN1, SETD1A, SETDB1, SETX, SEZ6, SEZ6L, SF3A2, SFT2D1, SGIP1, SGSM1, SGTA, SH2B3, SH3TC1, SHANK2, SHC1, SHC2, SHC3, SHISA3, SHISAL1, SHLD1, SHOC1, SHQ1, SIGLEC11, SIK1, SIK3, SIL1, SIX1, SIX4, SKI, SLC12A6, SLC16A3, SLC17A7, SLC22A10, SLC24A3, SLC25A25, SLC25A34, SLC2A14, SLC2A9, SLC35F3, SLC36A1, SLC38A10, SLC39A13, SLC39A14, SLC4A8, SLC52A1, SLC5A5, SLC60A1, SLC66A1, SLC6A11, SLC7A5, SLC7A6, SLC9A3, SLC9A6, SLC9D1, SLCO3A1, SLIT3, SLTM, SMAD6, SMARCD3, SMC1A, SMG6, SMIM24, SMOX, SNX29, SNX8, SOAT1, SORBS2, SORCS2, SORL1, SORT1, SOS1, SOX12, SP100, SPAG16, SPANXC, SPATA21, SPATA33, SPECC1, SPECC1L, SPG7, SPHK2, SPON1, SPP2, SPPL2B, SPRED2, SPTAN1, SRRM2, SRSF5, STAP2, STK10, STK11, STK31, STK40, STKLD1, STOM, STOX2, STPG4, STRADB, STS, STT3B, STXBP1, STXBP3, SUFU, SUGP2, SULT2A1, SUMF1, SUPT3H, SURF4, SYCP1, SYNE2, SYNJ2, SYTL1, SYTL4, SYTL5, TACC2, TAF1B, TAF8, TAFA5, TANGO2, TAOK1, TBC1D22A, TBCD, TBCEL, TBXAS1, TCERG1L, TCTN2, TDRD12, TDRD7, TEAD4, TENM3, TENT4B, TET1, TEX36, TF, TFF3, TGIF1, THADA, THEMIS2, THTPA, TIAM1, TICAM1, TICRR, TINCR, TIPE1, TIPRL, TJP3, TLE2, TLR1, TM4SF4, TMED8, TMEM120B, TMEM131L, TMEM132B, TMEM132C, TMEM132D, TMEM143, TMEM14C, TMEM160, TMEM184B, TMEM209, TMEM240, TMEM245, TMEM47, TMEM87A, TMEM89, TMEM94, TMPRSS6, TMX1, TNFRSF18, TNFRSF8, TNK2, TNKS2, TNS3, TOM1L2, TOP1MT, TOR1AIP2, TOX2, TP53I11, TPCN1, TPD52L2, TPGS1, TPM3, TPPP, TPRG1L, TPTE2, TRAK2, TRANK1, TRAPPC10, TRAPPC9, TRIM2, TRIM71, TRPC7, TRPM2, TSC1, TSHZ2, TSPEAR, TTBK1, TTBK2, TTC12, TTC29, TTLL1, TTLL10, TUB, TUBGCP3, TUBGCP5, TXNRD1, TYW1, UBASH3A, UBASH3B, UBE2G1, UBE2O, UBE2Q2, UBL5, UBR3, UCHL3, UCKL1, UGT3A1, UHRF1, UHRF2, ULK1, UNC13A, UNC13C, UNG, UNKL, UPF1, UPF3B, UPP2, USP13, USP21, USP32, USP37, USP4, USP54, USP9X, USPL1, VAV2, VAV3, VPS53, VPS72, VWF, WASHC2C, WBP2NL, WDFY1, WDR24, WDR25, WDR4, WDR47, WDR62, WDR7, WDR86, WTIP, WWC3, XKR6, XPC, XRN2, YWHAQ, YY1, ZBED4, ZBTB46, ZBTB8A, ZCCHC14, ZCCHC3, ZER1, ZFP2, ZFPM1, ZFPM2, ZFR2, ZFYVE21, ZFYVE27, ZFYVE28, ZGPAT, ZIK1, ZMYM4, ZNF112, ZNF213, ZNF227, ZNF235, ZNF280C, ZNF37A, ZNF385D, ZNF407, ZNF423, ZNF43, ZNF444, ZNF454, ZNF462, ZNF468, ZNF469, ZNF473, ZNF490, ZNF534, ZNF536, ZNF555, ZNF573, ZNF609, ZNF610, ZNF614, ZNF678, ZNF708, ZNF764, ZNF766, ZNF77, ZNF805, ZNRF1, ZPLD1, ZSCAN5A, ZZEF1

Column: pone.0267946.s004.xlsx-Sheet1-Unnamed_2
Caption: and in female neonates, there were 255 genes associated with DMRs (FDRs < 0.05; **S3 Table**)  Full list of DMRs, ranked by absolute methylation difference percentage for male (A) and female (B) neonates in the ALSPAC comparison cohort.(XLSX)  Click here for additional data file
Genes (593): AACS, ABCA2, ABCC11, ABCG2, ABL1, ABRAXAS2, ACAP3, ACAT1, ACE, ACHE, ACOX3, ACSF3, ADAMTS8, ADARB2, ADCYAP1, ADGRA1, ADGRD1, ADGRE5, ADPRHL1, ADRA2B, AGAP1, AGAP2, AGO2, AGRN, AIRE, AKR7L, ALDH1L1, ALOX5, ALYREF, ANK1, ANKRD39, ANKRD44, ANTKMT, AP2A2, AP5B1, APBA2, ARHGAP1, ARHGAP39, ARHGEF10, ARHGEF10L, ARHGEF15, ARID1A, ARID1B, ARSA, ARSL, ASPSCR1, ATG2A, ATG4C, ATOH8, ATP10A, ATP2C2, ATXN7L3, AVPR2, B3GALNT1, B3GALT6, BAG3, BAHCC1, BAIAP2, BARHL1, BCAM, BCAR1, BLOC1S4, BLTP2, BMF, BOLL, BRD4, BRME1, BTNL2, C12orf75, C1QL4, C1QTNF8, C21orf91, C2CD4C, CACNA1H, CACNB3, CALML4, CAMSAP1, CAPG, CAPN15, CASC3, CASKIN2, CAV1, CBFA2T3, CCDC57, CCDC88B, CCM2L, CCND2, CDC42BPB, CDC42EP1, CDH22, CDHR2, CELA1, CELSR2, CENPX, CEP131, CERS2, CERS4, CES4A, CFAP74, CFAP92, CFDP1, CFLAR, CHST8, CLCN7, CLDN9, CNNM4, CNOT8, COASY, COL11A2, COL23A1, COMMD9, CPAMD8, CPLX1, CPSF4L, CPZ, CRAMP1, CRIP1, CROCC, CRYBG2, CS, CSDC2, CTCFL, CTHRC1, CTNNA2, CTNND2, CUX1, CXCL12, CYFIP1, CYP26C1, CYP2D7, DAB1, DAGLB, DAND5, DAXX, DAZAP1, DCAF5, DCHS1, DCHS2, DDN, DDX10, DFFB, DGKD, DGKG, DGKZ, DHX37, DIP2C, DLGAP2, DLGAP3, DMTN, DOT1L, DPYSL2, DPYSL4, DSC3, DUSP22, DVL3, DZIP1, ECHDC1, ECHDC3, ECRG4, EFEMP2, EFHB, EFHD1, EHD1, EHMT1, EHMT2, ELK3, ELMO3, ENGASE, EOMES, EPHB2, EPPK1, ERBB3, ESPNL, ESR1, EVI5L, EVPLL, EXOSC4, FAM120B, FAM228A, FAM43B, FAM53B, FAM89A, FASN, FAT1, FBN3, FBRSL1, FBXO42, FGF12, FGFR4, FHDC1, FICD, FOXP1, FRAS1, FRMD4A, FUCA1, GABBR1, GAK, GALNT6, GALNT9, GATAD2A, GATB, GFRA3, GIGYF1, GIPC2, GLP2R, GNB2, GOLGA3, GPR31, GPT2, GRAMD4, GRK2, GRM2, GRTP1, GTF2F1, GTF3C1, H1-0, H1-1, HAGHL, HAUS5, HCN2, HEXD, HGS, HIC1, HNF4A, HOMER2, HOXA4, HOXA7, HPCAL1, HS6ST1, HSF1, HSPA12B, HSPA4, HSPA8, HUNK, IFFO1, IGDCC4, IGF2BP1, IGSF11, IL12RB1, IL21R, IL32, IL4, INF2, INPP5A, INTS1, IQSEC1, IREB2, ISLR2, ISM2, ITPR3, ITPRIP, JAG2, JAKMIP3, JMJD8, JSRP1, JTB, KALRN, KATNBL1, KAZN, KBTBD12, KCNF1, KCNH2, KCNIP3, KCNQ1, KCNQ3, KCNS1, KCNT1, KCTD11, KDM4B, KIAA1671, KIF25, KIFC1, KISS1R, KLHL17, KLK7, KMT2C, KNDC1, KRT7, KRT79, KRTAP5-9, LBX2, LDB1, LETM1, LGSN, LMF1, LMF2, LMTK3, LONRF2, LPCAT1, LPCAT2, LRP6, LRRK1, LTBR, LTN1, LY6G5C, MAD1L1, MAFB, MAN2C1, MAP7, MAPK8IP3, MAPRE2, MAPT, MBTPS1, MCF2L, MEIS1, MEST, METTL13, MFSD6L, MGAT4C, MGAT5, MIA3, MICALL2, MICB, MINK1, MITF, MLLT1, MLNR, MMP15, MMP17, MOK, MON1B, MOV10, MPIG6B, MRGPRE, MSLN, MSX2, MUC6, MYBPC3, MYO15A, MYO9B, NAALADL2, NCALD, NCOR2, NDRG4, NEK4, NEK6, NELFA, NELFB, NGFR, NID1, NLGN2, NLGN4Y, NLRP3, NLRP6, NOP53, NOTCH1, NOTCH4, NOTO, NRG2, NT5C, NTM, NUP58, NXPH2, OGFOD3, OR2V2, OR8H3, OTUB1, P2RY10, P4HB, PABPC3, PACS2, PAM, PATJ, PAX3, PAX7, PCDH12, PCDH15, PCGF3, PCIF1, PCNT, PCSK9, PCYT2, PDCD1, PDE2A, PDE6A, PELI3, PEX11G, PEX39, PF4, PFKL, PFKP, PGGHG, PGPEP1L, PIK3R1, PKP3, PLAT, PLCB2, PLCH2, PLEKHG5, PLIN5, PLXNB1, PML, PNLDC1, PNPLA6, POLE, POLR2A, POLR2B, POLRMT, PPM1F, PPP1R12B, PPP1R14B, PPP1R18, PRDM16, PRKAR1B, PRKCZ, PROM2, PRR35, PRRC2A, PSD, PTGDR2, PTGR1, PTPRN2, PUF60, PWWP2B, PWWP3A, QRICH2, RAB11FIP3, RAB11FIP4, RAB37, RAC3, RAD9A, RAP1GAP2, RASSF5, RBFOX1, RBFOX3, RBP4, RETN, REX1BD, RGPD3, RGS10, RGS12, RGS13, RHBDD2, RHBDF1, RHCG, RIN2, RING1, RNF126, RNF39, ROBO1, ROBO3, RPA2, RPL38, RPL6, RPN1, RPS6KA2, RPS6KB2, RPTOR, RREB1, RUNX3, RXFP3, RYR1, S100B, SART1, SCAMP4, SCARF2, SCT, SECTM1, SELENON, SEPTIN9, SERPINF2, SETD1B, SEZ6, SFRP2, SFTA2, SHC1, SIAH3, SIGLEC15, SIM2, SLC12A7, SLC15A4, SLC23A1, SLC25A2, SLC25A29, SLC2A11, SLC38A10, SLC44A4, SLC45A1, SLC4A1, SLC4A2, SLC52A3, SLC6A17, SLF2, SLFN12, SMOC2, SMTNL2, SOCS5, SOCS7, SPATA18, SPATA2L, SPEM1, SPMAP2, SPTBN2, SRSF11, SS18L1, STAB1, STEAP3, STK32C, STOML1, SUFU, SUPT20HL1, SVOPL, SYTL1, TACC2, TAMM41, TBCD, TBX1, TBX15, TCERG1L, TCF3, TELO2, TERT, TGFBRAP1, THBS2, TINAGL1, TK1, TKT, TLR6, TMEM177, TMEM181, TMEM222, TMEM235, TMEM278, TMEM95, TMSB10, TNFAIP2, TNFRSF8, TNXB, TOLLIP, TOM1L1, TOP1MT, TP53I13, TPPP, TRABD, TRAPPC9, TRIB1, TRIM15, TRIM25, TRIM40, TRIM45, TSHZ2, TSNARE1, TSPAN4, TTLL10, TTYH3, TUBB, TUBB6, TUBB8, TUBGCP2, UBE2K, UBE2O, UCK1, UNC5B, UPF1, URI1, USP18, VAC14, VARS1, VARS2, VAT1L, VPS28, VWF, WDR20, WDR46, WDR81, WIPI2, WLS, ZBTB45, ZBTB46, ZBTB47, ZCCHC14, ZDHHC1, ZFHX3, ZFP57, ZFPM1, ZHX2, ZIK1, ZKSCAN7, ZMIZ2, ZNF185, ZNF414, ZNF423, ZNF44, ZNF460, ZNF48, ZNF583, ZNF605, ZNF629, ZNF701, ZNF83, ZNF831, ZNF862, ZNRF4

Column: pone.0267946.s005.xlsx-Sheet1-S4_Table_Full_list_of_genes_associated_with_DMRs_in_common_between_OBS
Caption: GABRB3 (Gamma-aminobutyric acid receptor subunit beta-3) and PRDM16 (PR/SET Domain 16) in male neonates. **S4 Table**  Full list of genes associated with DMRs in common between OBS and ALSPAC cohorts for male (A) and female (B) neonates.(XLSX)  Click here for additional data file
Genes (93): ABL1, ACAP3, ADARB2, AGAP1, AGO2, AGRN, ANK1, ANTKMT, ARHGAP8, ARID1B, ATP2C2, BOLA2, CBFA2T3, CCDC57, CFAP74, CFAP92, CFLAR, CHLSN, CLCN7, CPAMD8, CPLX1, CSNK1G2, CUX1, DAB1, DAZAP1, DCAF5, DGKG, DIP2C, DMTN, DVL3, FBXO42, FGF12, FOXP1, GABRB3, GALNT9, GATAD2A, GRAMD2A, IFT140, IGF1R, INF2, IQSEC1, IQSEC3, IREB2, KAZN, KCNQ3, KDM4B, KIR2DS4, KRT79, LMF1, LUC7L, MAD1L1, MINK1, MLLT1, MMP17, PAX7, PCDHGA1, PCDHGA2, PCDHGA3, PCDHGB1, PKP3, PLCB2, PRDM16, PRKAG2, PRKAR1B, PRR5-ARHGAP8, PTPRN2, RAP1GAP2, RBFOX1, RBFOX3, RGS12, RNF126, RPS6KA2, RPTOR, SCNN1A, SEC14L1, SHC1, SLC38A10, SUFU, TACC2, TBCD, TCERG1L, TMEM240, TOP1MT, TPPP, TRAPPC9, TSPEAR, UBE2O, VWF, ZBTB46, ZFPM1, ZGPAT, ZIK1, ZNF423
